Source: Rummagene, which extracts columns of genes from supplementary tables. Genes are given as human symbols even where the study used another organism, and not in the table's order.

Genes (6): CD274, CD68, CD8A, CEACAM8, LAG3, TNFRSF4
Column: Table_1.docx-0-Table_S1_Primary_antibodies_used_in_the_study
Caption: the immune checkpoints of PD-1, PD-L1, TIM-3, and LAG3. The details are shown in **Table S1**  Click here for additional data file

Paper: PMC9353009
